Paper: PMC10082834
Source: Rummagene, which extracts columns of genes from supplementary tables. Genes are given as human symbols even where the study used another organism, and not in the table's order.

Column: 42003_2023_4770_MOESM3_ESM.xlsx-DEGs-report_rnaseq_knit; 42003_2023_4770_MOESM3_ESM.xlsx-DEGs-Unnamed_1
Caption: genes showed a significantly altered expression level as compared to the reference proton-treated sample: **1**  Supplementary Data 1
Genes (119): ABHD11 ADORA2B ANGPT1 ANKIB1 ANKRD36C APCDD1L ARFGEF2 BCLAF1 BORA BRD10 C10orf90 C18orf32 C1GALT1 C1QL1 C8orf76 CCDC186 CENPQ CHST15 CLU CREBRF CRYBG3 CYP1B1 DCC DGLUCY DMXL1 DNAJC7 DST EFNA5 EIF3CL ENPP1 EPHA5 EPHX1 EPN2 EREG ERFE EXTL2 FAM8A1 FGF1 FKBP14 FMN1 FXR1 GALE GMEB1 GOLGA2 GOLGA4 GOLGB1 GPATCH8 GTF2I H4C15 H4C3 HNRNPA1L3 HUWE1 ICOSLG IFT81 INO80B ITGA1 JAK2 JMJD1C KLF3 KRT80 LOC102724594 LPGAT1 LSM6 LTBP3 MAGI3 MIB1 MIER1 MYO18A N4BP2L2 NDUFC2-KCTD14 NPIPB5 NR4A2 NRP2 OSBP PAPSS2 PCM1 PDIA3 PIBF1 PLK4 PMS2 PNP PPIL4 PRKAR2B RAD23A RB1CC1 RBM43 RPAP2 RPS27L RRBP1 RYBP SAMTOR SECISBP2L SETD2 SETD9 SLC19A1 SLFN5 SLX1B SOS1 SOX5 SPOCK3 SRGAP2B SSC5D STRIP2 SYNE1 SYNE2 TET2 TGS1 TMF1 TRERF1 U2AF1 UBE2Z USP8 VEPH1 WWP2 ZDHHC17 ZNF22 ZNF33A ZNF532 ZNG1C

Column: 42003_2023_4770_MOESM3_ESM.xlsx-DEGs-Unnamed_2
Caption: genes showed a significantly altered expression level as compared to the reference proton-treated sample: **1**  Supplementary Data 1
Genes (119): ABHD11 ADORA2B ANGPT1 ANKIB1 ANKRD36C APCDD1L ARFGEF2 BCLAF1 BORA BRD10 C10orf90 C18orf32 C1GALT1 C1QL1 C8orf76 CCDC186 CENPQ CHST15 CLU CREBRF CRYBG3 CYP1B1 DCC DGLUCY DMXL1 DNAJC7 DST EFNA5 EIF3CL ENPP1 EPHA5 EPHX1 EPN2 EREG ERFE EXTL2 FAM8A1 FGF1 FKBP14 FMN1 FXR1 GALE GMEB1 GOLGA2 GOLGA4 GOLGB1 GPATCH8 GTF2I H2AC19 H4C15 H4C3 HNRNPA1L3 HUWE1 ICOSLG IFT81 INO80B ITGA1 JAK2 JMJD1C KLF3 KRT80 LOC102724594 LPGAT1 LSM6 LTBP3 MAGI3 MIB1 MIER1 MYO18A N4BP2L2 NDUFC2-KCTD14 NPIPB5 NR4A2 NRP2 OSBP PAPSS2 PCM1 PDIA3 PIBF1 PLK4 PMS2 PNP PPIL4 PRKAR2B RAD23A RB1CC1 RBM43 RPAP2 RPS27L RRBP1 RYBP SAMTOR SECISBP2L SETD2 SETD9 SLC19A1 SLFN5 SLX1B SOS1 SOX5 SPOCK3 SRGAP2B SSC5D STRIP2 SYNE1 SYNE2 TET2 TGS1 TMF1 TRERF1 U2AF1 UBE2Z USP8 VEPH1 WWP2 ZDHHC17 ZNF22 ZNF33A ZNF532
